Source: Rummagene, which extracts columns of genes from supplementary tables. Genes are given as human symbols even where the study used another organism, and not in the table's order.

Genes (342): ABR, ACAD10, ACTN1, ACVR1C, ADAM23, ADARB2, ADGRE1, ADGRV1, ADK, AGBL3, AIG1, AK8, ALPP, AMIGO2, ANAPC10, ANKRD27, ANKRD44, ANXA4, APBB2, APC, APLF, ARF3, ARHGAP15, ARK2N, ASAH1, ASIC2, ASIP, ASTN2, ATP2A3, ATP2C1, ATP4B, ATXN10, BAHCC1, BARD1, BBX, BCL7B, BMPER, BPGM, BPIFC, C13orf42, C4orf50, C5AR2, CA10, CACNA1I, CACNB2, CALCRL, CANT1, CARD8, CC2D2A, CCDC12, CCND3, CDC14B, CDC42BPA, CDH22, CENPP, CFAP251, CFAP46, CGB3, CHD6, CHRFAM7A, CLDN14, CLIC4, CLSTN2, CNTN3, CNTN5, CNTNAP3, CNTNAP3B, COBL, COL13A1, COL14A1, COL17A1, COL23A1, COPS9, CR1L, CRAMP1, CSGALNACT1, CSMD1, CYP2B6, CYTH3, DACT3, DBH, DDX47, DHRS9, DIP2C, DLGAP2, DMXL1, DNAH6, DNHD1, DOCK4, EBF1, EBPL, EFR3B, EGFR, EIF3C, EP400, ERC2, ERI1, ERICH6, ERN1, EVC, EYS, FBRSL1, FBXO46, FCGBP, FCRLB, FGF17, FGF6, FHIP1A, FN3K, FNDC3A, FNDC3B, FOXD1, FSHR, FSTL5, FTCD, GABBR2, GABRR2, GALNT18, GALNT9, GAS7, GATA4, GCC2, GCSH, GINS3, GLDC, GNB1, GOLGA6L22, GOLGA6L4, GPC5, GPHN, GRIK1, GRIP1, HECW1, HIGD1A, HOMER2, HPS4, HYDIN, ICAM1, ICAM5, IGSF9, IL12B, INTS3, IPO8, IQGAP3, ITGA4, ITSN1, KAZN, KCNS3, KHDRBS2, KIAA1755, KIFC3, LAMA5, LDLRAD3, LDLRAD4, LHFPL2, LHFPL3, LIMK1, LPP, LRRN1, MACROH2A2, MAD2L1BP, MAGI1, MAGI2, MANEAL, MAP2K5, MAST3, MCTP1, MED12L, METTL21A, MFF, MFHAS1, MORC1, MROH6, MRTFA, MS4A10, MSRA, MTMR7, MUC4, MYO16, MYO1B, MYOF, NALF1, NCAM2, NCOA3, NCOA6, NEBL, NEDD4L, NEK4, NELL1, NGEF, NKD2, NLK, NPIPB3, NPM1, NR2F2, NRCAM, NTM, NUTM2A, OPCML, OSBPL5, PALM2AKAP2, PDE10A, PDE4DIP, PDE6B, PDE8A, PDGFRA, PDPK1, PGA4, PIKFYVE, PKNOX2, PLA2G10, PLA2G4F, PLA2G6, PLCG2, PLCH1, PLD5, PLEKHA7, PLGRKT, PLPP1, POLR2J3, POMT1, POTEF, PRIMA1, PRKACA, PRKAG2, PRKCE, PRKG1, PSMG2, PTCHD4, PTPRN2, PTPRT, PYY, PZP, QSER1, RABEP1, RAD52, RAG1, RALYL, RANBP17, RAPGEF6, RASA4B, RASGRP3, RBFOX1, RBL1, RBM20, RBPMS, RCOR1, REC114, RGR, RGS7, RIMBP2, RIMS1, RIN3, RNGTT, RORB, RP1L1, RPS6KA2, RRAS2, RUFY2, S1PR5, SCFD2, SDK1, SERPINA9, SETBP1, SETD1B, SHISA6, SIMC1, SLC14A2, SLC22A23, SLC37A3, SLC41A2, SLC45A1, SLC66A2, SLC6A4, SLC6A5, SLC7A8, SLC9D1, SLIT2, SMOC1, SOCS1, SORCS3, SPOCK1, SRGAP2C, SUSD5, SYN3, SYNE3, SYT7, TAB2, TASOR2, TBC1D22A, TBC1D3C, TBL3, TCAF2, TCERG1L, TCF12, TCF3, TENM2, TENM3, TENM4, TERF2, TET1, TET3, TEX101, TFDP1, THSD7A, THSD7B, TLE6, TMCO1, TMEM132D, TMTC1, TNFRSF10B, TNIK, TOMM7, TP73, TPH2, TRAPPC10, TRAPPC13, TRAPPC9, TRIM49B, TRPM3, TTC17, U2AF2, UBE2L3, UQCC1, USP28, VAV2, WT1, XKR6, XPC, ZC3HAV1, ZDHHC11B, ZFAT, ZMYM1, ZMYM5, ZNF277, ZNF423, ZNF492, ZNF532, ZNF664-RFLNA, ZNF707, ZNF786, ZP3
Column: Table_2.xlsx-All_cases_PTSD_MDD_vs_Control-symbol
Caption: hypermethylated cytosine sites and 160 genes with hypomethylated cytosine sites (Supplementary Table 1 and **Supplementary MS Excel File1**)  Click here for additional data file

Genes (433): ABCA12, ABCA4, ABCA7, ABCB11, ABHD5, ABLIM2, ABR, ACACA, ACSL3, ACVR1C, ADAM2, ADAM9, ADCY9, AFG2A, AGBL4, ALPK3, ANKRD11, ANKRD33B, ANKRD6, ANTXR2, ANXA6, ANXA8, AOX1, AP1B1, APC, AQP12A, ATL1, ATN1, ATP2B2, AXDND1, B4GALT1, BANP, BASP1, BCAS1, BICD1, BIRC6, BRD3, BRICD5, C5, CACNG2, CALN1, CAMK1D, CAMK2B, CAMTA1, CAPN12, CARMIL1, CBFA2T3, CCDC124, CCDC163, CCDC92B, CCSER1, CD7, CDH15, CDH4, CDIN1, CENPF, CFAP92, CHLSN, CHRFAM7A, CHRNA1, CLASP1, CLMP, CLPTM1L, CNN2, CNOT2, CNTN5, COBL, COL14A1, COMMD1, COMMD7, CPXM2, CRISPLD1, CRYM, CTNNA1, CUEDC1, CUX1, CUX2, CYP19A1, DAB1, DARS1, DCLK2, DDHD1, DDX50, DEPDC5, DIP2C, DLG2, DLGAP2, DNA2, DNAH8, DNAJC13, DNAJC2, DNMT3B, DOCK7, DOCK9, DRC2, EDAR, EIF3C, EIF4G3, ENOX1, EPHA3, EPN1, ERCC8, ERICH1, ESR1, F7, FAM149A, FAM20C, FBXL7, FCGR2C, FCHO2, FGF14, FHOD3, FNBP4, FOXO3, FRAS1, FRY, GABRG3, GARNL3, GFRAL, GLI2, GNA14, GPC5, GPRC6A, GRAP, GRID2, GTF2I, GTF2IRD2, GTF2IRD2B, GUCY2C, HACD2, HBEGF, HCN2, HECTD4, HECW1, HERC3, HIC2, HLA-DQB1, HLA-DRB5, HRH1, HRNR, HSF2BP, HSPA12A, HTT, HYDIN, IFT81, IGHMBP2, IL27RA, IMMP2L, IMPDH1, INO80, INPP5D, ITFG1, ITGA1, ITPR2, ITSN2, KAT2A, KAZN, KCNJ15, KCNK10, KCNQ2, KCNQ5, KHDRBS2, KIF5C, KIF9, KLHL29, LAMA2, LAMB4, LEPR, LETM1, LGR6, LIPG, LMAN2, LNPK, LPAR3, LRATD2, LRRC37A3, LRRC8C, LRRK2, LRRN4, LTBP4, LUZP2, MACROD2, MAML3, MAP3K21, MAP7D1, MAPK9, MARF1, MARK1, MATN2, MCTP2, MEGF11, MEGF8, METTL14, MIGA1, MLX, MPPED2, MRTFA, MRTFB, MSRA, MTCL1, MTSS1, MTUS2, MUC1, MUC12, MUSK, MYH13, MYO10, MYO16, MYO18A, MYO1B, MYO3A, MYO9B, NAA35, NAV3, NBPF10, NBPF3, NBPF4, NBPF6, NBPF8, NCF1, NCOA3, NCOA6, NCS1, NEDD4L, NEDD9, NEGR1, NEO1, NFILZ, NFIX, NGEF, NHERF2, NIBAN1, NIM1K, NOD1, NOL4, NOMO2, NOTCH2NLB, NPAS3, NPIPB5, NRCAM, NREP, NT5C2, NT5DC2, NTN1, NTNG1, NUP98, NVL, OBSCN, OLA1, OLFM2, OSBPL1A, OSBPL8, OSBPL9, P4HA1, PACRG, PACS1, PACS2, PAMR1, PARD3, PARP12, PCBP2, PCDH9, PCOLCE2, PDE4DIP, PDGFC, PDK2, PDPK1, PDXDC1, PEBP4, PIEZO2, PIKFYVE, PKP3, PLA2G4C, PLA2G4D, PLCH1, PLCL2, PLEKHG4B, PLEKHH3, PMM2, PNPLA1, PODXL, POLN, POTEE, POTEI, PPP2R2D, PPP2R5A, PRIM2, PRKCQ, PRKCZ, PRMT3, PRR14L, PRR5L, PRTG, PTER, PTGDS, PTPRK, PTPRM, PTPRN2, PTPRS, RABGAP1L, RAC2, RADIL, RAG1, RANGAP1, RASA3, RASA4, RASA4B, RBBP4, RBFOX2, RBPMS, RGPD1, RGPD6, RIF1, RNF14, RNF19A, RNF220, RNGTT, ROBO2, RPH3AL, RPTOR, RREB1, RSBN1L, RUNX1, RUSC2, SAMSN1, SARDH, SBNO2, SCRT2, SCUBE1, SEH1L, SEMA6A, SEPTIN14, SEZ6, SHANK1, SHANK3, SHMT1, SHROOM3, SIRPB1, SLC16A9, SLC17A5, SLC23A2, SLC29A4, SLC2A14, SLC30A8, SLC38A6, SLC41A3, SLC9A3, SLC9D1, SLCO5A1, SMYD3, SNTG2, SNX29, SORT1, SPATA6, SPON1, SPP2, SPTB, SPTBN1, SRC, SRGAP2, SRGAP2C, SRRM3, ST3GAL6, STAU2, STK25, STK38, STMN3, STX2, SYN3, SYNDIG1, SYNE2, TACR3, TADA2A, TBC1D3C, TCAF2, THOP1, TIAM1, TLX2, TMEM117, TMEM132D, TMEM9, TMPRSS9, TNFAIP8, TNFRSF8, TNR, TOM1L1, TOMM7, TOX, TOX3, TP73, TPD52L3, TRIM64, TRPM3, TSC22D1, TSHZ2, TTC34, UBE2L3, UBE2U, UBR3, UGGT2, UPF1, USP17L15, USP31, USP34, VPS13D, VWF, WDR35, WDR70, WNT11, WSB1, WSCD2, WWC2, XKR7, XPNPEP1, XRN1, XXYLT1, ZC3H12D, ZCCHC14, ZFPM2, ZFYVE1, ZFYVE28, ZIC1, ZMIZ1, ZNF438, ZNF444, ZNF536, ZNF704, ZNF705D, ZNF710, ZNF730, ZNF76, ZNF865, ZSCAN12
Column: Table_2.xlsx-PTSD_MDD_vs_Control1-symbol
Caption: hypermethylated cytosine sites and 160 genes with hypomethylated cytosine sites (Supplementary Table 1 and **Supplementary MS Excel File1**)  Click here for additional data file

Genes (481): ABCA7, ABHD12B, ABLIM1, ABR, ACBD6, ACOT11, ACTR2, ACVR1B, ADAM18, ADAMTSL1, ADARB2, ADHFE1, ADK, AFAP1L2, AFF3, AGGF1, AGPAT4, AGPAT5, AIFM3, AIG1, AK7, AK8, ALDH2, ALK, ANKRD11, ANKRD33B, ANO2, ANTXR2, AOAH, APP, AQP12A, ARHGAP10, ARHGAP18, ARHGEF11, ARL8A, ARSB, ASCC3, ATF3, ATG13, ATG4C, ATN1, ATPSCKMT, ATXN7L1, AUTS2, BCAS3, BCKDHB, BEND4, BFSP2, BLOC1S2, BLTP1, BMP6, BMPER, BMPR2, BPIFC, BRF1, BRSK2, BTBD8, C11orf65, C2CD5, CAB39L, CACNB4, CADPS, CAMK1D, CAMTA1, CAPN14, CASP8, CASS4, CATSPERD, CBFA2T3, CCDC63, CCDC92, CDC42BPA, CDH17, CDH4, CDK13, CDK5R1, CDKAL1, CELSR1, CERS4, CGNL1, CHD9, CHL1, CHMP1A, CHP1, CLEC17A, CLIP2, CLPSL2, CLPTM1L, CNTNAP2, CNTNAP3, CNTNAP3B, CNTNAP4, COL23A1, COPG2, COX15, COX4I1, CPXM2, CR1, CRACDL, CRB1, CREB5, CRTC1, CRTC3, CRYZ, CSTPP1, CTDP1, CTDSPL, CTNNA3, CUBN, CUX2, CWC27, CYP2A7, CYP4F11, CYP7B1, DCAF1, DCAF5, DCBLD2, DDX24, DENND6B, DERA, DGKB, DGLUCY, DIP2C, DLGAP2, DMAP1, DNAH2, DNAJC3, DNAJC8, DOCK4, DUSP29, DYSF, ECE1, EFHB, EGFLAM, ELAVL3, ENAH, ENG, EPS15L1, EPS8, ERCC8, ERGIC1, ERI1, ESF1, ETHE1, EXOC2, EXOC4, EXPH5, EXT1, EYA1, FAM117A, FAM149A, FAM228B, FAM240A, FAM90A26, FANCD2, FCGR2C, FGF12, FHIT, FHL2, FLT4, FMN2, FOXD1, FOXE1, FOXJ2, FRAS1, FRMD5, FSTL4, FTCD, FUT6, FYTTD1, GABRG1, GALNT2, GALNTL6, GAN, GLT8D2, GNAL, GNG4, GOLGA6B, GOLGA6L22, GPAT2, GPAT3, GPR161, GRAP, GRB10, GRHL2, GRK4, GSN, GTF2E2, GTF2IRD2, GTF2IRD2B, HDGFL3, HERC4, HHAT, HHIPL1, HIC2, HIVEP3, HNRNPA1L2, HR, HS6ST3, HSF2BP, HSF5, HTR1F, HYDIN, HYPK, IBTK, IFT52, IGF2R, IGSF11, IGSF8, IKBKE, IL12RB2, IMMP2L, INSR, INVS, IPO8, IQSEC1, ITGA1, ITGB3BP, ITIH3, ITIH5, ITM2C, ITSN1, JAZF1, KALRN, KCNH2, KCNMA1, KCNQ2, KCTD5, KEAP1, KIAA1328, KIF9, KIZ, KLHL11, KNL1, KSR2, LARGE1, LCOR, LEPR, LGR6, LHX9, LIMCH1, LIMD1, LIX1, LRPAP1, LRRC1, LRRC37A3, LRRC4C, LRRTM4, LYN, MAD1L1, MAGI2, MAP2K1, MAP2K2, MAPK4, MARCHF1, MBD3L2B, MED12L, MED27, MEIOB, METAP1D, MFHAS1, MLIP, MSRA, MTHFD1, MUC12, MUC20, MUC3A, MUC4, MUSK, MYO16, MYO1D, MYO1E, MYO3A, MYOM1, MYRFL, MYT1, NALCN, NBPF1, NBPF19, NBPF4, NBPF6, NCALD, NCOA3, NEDD9, NEK5, NF1, NFIX, NHERF2, NIBAN1, NKD2, NLGN1, NOS1AP, NOS2, NOTCH4, NPIPB15, NPIPB3, NPIPB9, NRG3, NSD2, NT5C2, NTM, OR5B12, OSBPL10, OSBPL9, OTOF, PAK2, PBK, PCNX2, PDE1C, PDLIM5, PDPK1, PDZRN3, PEPD, PIEZO2, PIKFYVE, PLA2G10, PLCG2, PLCL1, PLCL2, PLEKHA8, PLIN3, PLPP7, PML, PMS2, POLR2J2, POLR2J3, POMT1, POTEE, POTEI, PPARD, PPP1R14C, PPP2R2C, PPP4R2, PRAMEF27, PRAMEF5, PRCD, PRKCA, PRKCE, PRKCH, PRKDC, PRKN, PRLR, PRMT8, PRPSAP2, PRR36, PTF1A, PTPRM, PTPRN2, PTPRS, PYGB, RAB31, RANBP17, RAPH1, RASA4B, RB1, RBFOX1, RCC1, REEP1, RELL1, RFTN1, RFX7, RGPD1, RGS11, RGS12, RIC1, RIMS2, RIPOR2, RMND1, RNASE10, RNF19A, RNF213, ROBO2, ROR2, RPH3AL, RPS10-NUDT3, RPS24, RPSA2, RRP1, RTN4, RUMY2, RYR3, SCAMP2, SCAMP5, SCFD2, SCG3, SCUBE1, SDCCAG8, SDK1, SEMA6A, SENP7, SERPINA9, SERTAD2, SFMBT2, SGIP1, SHANK2, SHISA9, SIPA1L3, SLC66A3, SLC9D1, SLIT3, SMOC1, SMOX, SNTG2, SORCS1, SORCS2, SPAG16, SPATA6, SPIDR, SPIN1, SPIRE2, SRGAP2, SRGAP2C, SSUH2, STAP1, STAU1, STK25, STK3, STMN3, STXBP5L, SULT4A1, SVEP1, SYCE3, SYNPO, TACC2, TAFA5, TANC1, TANGO6, TAX1BP1, TBC1D22A, TBC1D3C, TBX2, TCAF2, TCF25, TDRD1, TEX14, THOC7, TIAM2, TMEM181, TNS2, TRIM64, TRMT44, TSPAN14, TSPO, TTC21A, TTC34, TTN, TXLNA, UBE2E2, UBE2L3, UBR1, UCHL1, USF2, USH1C, USP49, VAC14, VPS53, VTI1A, VWA3A, VWCE, WARS2, WDR33, WDR5, WFIKKN1, WRN, WWOX, XRCC5, ZAN, ZBTB20, ZBTB25, ZC3H12C, ZC3H6, ZMAT4, ZMIZ1, ZNF100, ZNF169, ZNF385B, ZNF492, ZNF536, ZNF608, ZNF652, ZNF83
Column: Table_2.xlsx-MDD_only_vs_Control-symbol
Caption: hypermethylated cytosine sites and 160 genes with hypomethylated cytosine sites (Supplementary Table 1 and **Supplementary MS Excel File1**)  Click here for additional data file

Paper: PMC8498101
